Paper: PMC12876705
Gene lists read by software from the paper's tables and supplementary files (Rummagene). Names were converted to human gene symbols, whatever the organism studied; row order is not kept.

Column: mmc1.docx-1-Gene_name
Genes (77): ADAMTSL2 AGPS ANG APCS APOC1 ATP5F1B BLTP1 BZW1 C1S C2 CA2 CALR CFHR1 CFHR3 CILP2 CKM CNDP1 CNTFR COMP CPQ CR2 CSTA CTSB DPP4 F10 F11 F2 F5 F9 FCGR3B FGA FGB FGG GNPTG GPX3 HABP2 HBB HRG HYOU1 IGF1 IGFALS IGFBP3 ITIH2 ITIH3 LBP LCAT LDHB LGALS3BP LILRA3 LTA4H LTF LYZ MAN2A2 MASP1 OLFM1 PCYT1A PEPD PLG PNP PROZ PSMA2 PTPRZ1 RNASE4 SELL SERPINA11 SERPIND1 SERPINF2 SLC25A33 SLPI SSC5D TGOLN2 TKT TNXB TPI1 TTR VTN VWF

Column: mmc1.docx-2-Gene_name
Genes (20): APOC1 APOC4 ARHGAP21 CSTA EIF2AK1 ENPP2 FBP1 IGF1 IGFBP2 IL18BP NCOR2 OR2T29 PRKCSH PSMB6 S100A11 SCARF2 SIRT3 SPATA16 TF WNT6

Column: mmc1.docx-3-Gene_name
Genes (89): ACTG1 ADAMTSL2 ADAT1 AGPS ANG APCS APMAP APOC1 B2M BLTP1 C1S C2 CA2 CALML5 CALR CBLN4 CFHR1 CFHR3 CILP2 CKM CNDP1 COMP CPQ CR2 CRP CSTA CTSS DCD DEFA3 DPP4 ENPP2 F10 F11 F2 F5 F9 FBLN1 FCGR3B FGA FGB FGG FN1 GAPDH GC GNPTG GPX3 GTF2IRD2 HABP2 HBB HLA-A HYOU1 ICAM2 IGF1 IGFBP3 IGFBP5 ITIH3 KLKB1 KRT6B LDHB LGALS3BP LTA4H LTF MAN2A2 MASP1 MED24 P4HB PEPD PF4 PLG PRDX1 PSMA1 PTPRZ1 RNASE4 SCARF2 SELENOP SELL SEMA4B SERPIND1 SERPINF2 SLC25A33 TF TKT TNXB TPI1 TTR UBA52 VTN VWF WNT6
